Paper: PMC5073332
Source: Rummagene, which extracts columns of genes from supplementary tables. Genes are given as human symbols even where the study used another organism, and not in the table's order.

Column: srep35421-s1.xls-mRNA-GeneSymbol
Caption: Supplementary Dataset 1
Genes (330): CHCHD3 DPY19L2 ZHX2 PDK1 BAG2 EYS CIITA RC3H2 CCDC7 PAQR9 TMX4 ZFC3H1 PRRC2B ATF3 AGL CWC27 EAF1 RDX EEF1AKMT3 PCMTD2 GLOD4 GNL3 APOBEC3H TIAM1 NUDT9 SDAD1 PPP2R5E TNPO3 MAP3K20 HSCB VCF2 GALC CASP2 RIMKLB MTRR CEP170 RALGAPB DIRAS1 MRPS10 CSE1L RRP1B FCER1G ANKRD52 THAP3 TRIAP1 ZNF223 L2HGDH TTPAL ATP7A ZNF426 ABCD3 RAB12 MAPK6 ZBED4 PHACTR4 RMDN2 SMG8 PSMD1 HECW2 TMEM45B MMRN1 RBP5 CFAP90 DIAPH1 WDFY3 NBN SNRPG FBXO3 RDH14 DPY19L1 ZC3H11A MTIF2 ESF1 PAFAH1B1 TGIF1 TM9SF1 MAP3K8 RRN3 PCDH1 ACAT1 GCOM1 NDUFAF5 CLIC4 VIRMA ITGBL1 MUC5B TP53AIP1 WBP4 TRMT10B CCL28 FBXO32 FAM86B2 CBL PRAMEF19 GPR141 LRRC55 ANKRD37 NR2E3 FRG1 OLFM1 ALG10 UTP11 MARVELD2 CAPN7 SLC4A10 ZNF141 BRCC3 CARHSP1 SET RRAS2 MORN2 PLAG1 ATP11C PHF12 CNOT6L ASB1 SGO2 FSCB TBP CCIN TMEM128 RPGR CEACAM8 MSL3 ANGPT4 CHEK2 FAM76B ST3GAL4 MMP14 LYRM2 WDR89 PARP1 LNPK PDZD11 TBC1D3B ITGAE P4HA1 A2M SERPINB2 ST13 USP31 MAVS ZIM2 FAN1 CFAP97 ZFYVE26 SMC6 RFX5 GLRX2 NEK6 POMP SLC16A6 ADAT1 TRABD2A FANCD2 TASOR2 APOL6 ZNF208 OPRL1 TNFRSF9 PHC1 TMED1 NUS1 SAMSN1 ZFX MRPL3 ZBTB9 TJP3 DEXI GPR18 SLX4IP TAF9B BATF3 SMS GEMIN8 MEMO1 PLEKHH3 MNS1 CEACAM1 RBM12B MIA3 FBXW7 STK3 IREB2 LAMA2 TDG NPM1 ATXN1L CDNF EDC4 EZH2 CORO1C EBF2 MTPAP TERF2 ANKHD1 MYC PYROXD1 TBC1D30 BAIAP2L1 NUDCD2 ARRDC4 ZNF717 HADH CPA6 ZNF20 CDC23 PRDM2 TCTN3 TET1 TDP1 RAB6D RTN3 MYO6 S1PR3 SCML1 LRRC8B MID1 TMEM106B METTL21A JMY RSAD1 ZNF493 TMTC3 EXOC6B ENC1 UBE2C CCL13 OLR1 TEX2 ZNF585B WDFY4 CACUL1 CCDC121 MRPL4 NFYB INIP PTPRJ AIG1 CCRL2 HYKK CDC42EP4 MTMR3 ZCCHC24 GCFC2 ZNF784 PPP1R2 TSPAN14 ZFP91 RSKR NDUFAB1 SNRPC CLEC6A ZNF563 TBC1D19 GRIN2A TMX3 RECQL5 SLTM PRAMEF13 USP7 ALG1 ARSB KIR2DL2 SNAPC5 DYNLT2B RUNX3 DEPDC4 LAP3 TMEM218 MED15 ZNF397 ZNF146 PWWP2A STX6 DYNLT3 ZNF416 DDB1 GTF2I MPHOSPH8 MTMR7 MAL2 ITPA IL7R NDUFA9 ZNF655 SOX3 MED20 MDM4 ZNF280C RINT1 NEMP1 TMEM242 BEX2 TSC1 PLD4 LYSMD1 KIR3DL2 DHX40 TRAF3IP2 RNF183 SLAMF7 ANKRD18B TYMS MCM9 SLC16A10 RAB13 HELZ C1QA BMPR2 KRABD4 MSTO1 HARS1 GK NFKB1 FRMD4A FAM169A TRPM7 ZNF92 NIFK PLS3 HMGXB4 DEFA4 PIBF1 ZNF658 HUS1 INSIG2 OSBPL3 ATG2A CIAPIN1
